Gene lists read by software from the paper's tables and supplementary files (Rummagene). Names were converted to human gene symbols, whatever the organism studied; row order is not kept.

Genes (6): ATP5PF, F2, F3, F5, F7, F8
Column: v1.xml-Table_7-Fractions_of_L_meyenii

Paper: PMC13609216
